Paper: PMC10809128
Gene lists read by software from the paper's tables and supplementary files (Rummagene). Names were converted to human gene symbols, whatever the organism studied; row order is not kept.

Column: ERJ-00143-2023.nxml-TABLE_2-Target
Genes (8): CD74 COL15A1 HLA-DPB1 MSLN PDPN PECAM1 PI16 PTPRC

Column: ERJ-00143-2023.nxml-TABLE_3-Gene
Genes (6): ITLN1 LUM MFAP5 MSLN PDGFRA UPK3B
